Source: Rummagene, which extracts columns of genes from supplementary tables. Genes are given as human symbols even where the study used another organism, and not in the table's order.

Genes (13): RPS16, RPL9, RPL23, PRPF6, RPL11, MSH2, MCM6, MCM3, PRDX1, PSMC6, RPS27, RPL38, PSMD2
Column: fvets-12-1562872.nxml-Table_2-Gene; Table_2.docx-0-Gene

Genes (128): ACAT1, EIF4A2, FARSA, UNC45A, AFDN, CCT6A, SLC2A1, MAT2A, KRT18, SEC31A, SDHA, CAND1, FMO3, RPN1, TUBA3E, AFG3L2, RPS27, TCP1, CSE1L, ATP5F1B, MGST1, RPS3, PRPF6, MCM3, ASNS, EIF3F, DARS1, TFRC, ALDH1A1, GCAT, MTHFD1L, EPB41, FAF2, DHRS3, GNAI2, MPC2, UBA52, HSPA8, NPEPPS, PHB2, SLC25A6, DAD1, CCT8, NUP93, ABCD3, RACK1, DDX3X, EEF2, COQ8A, RAB11B, HSP90AA1, LLGL2, HSPB1, PCCB, TUBB4B, RPS14, HSP90AB1, HSPA5, MCM6, VIM, ATP1A1, CDK1, CYP20A1, HNRNPH2, EPRS1, RPS16, DDX39B, RPL38, FAR1, ENTPD5, TUBB2A, COPB1, HSD17B4, SEC63, NOB1, RAN, HSD17B7, SLC25A11, CCT7, RAB5C, RAB21, GCN1, STOM, ACACA, HSPA1A, SMC1A, ABCB1, CCT2, PCK2, ALDH18A1, PCNA, RPL11, HSPA9, NDUFS7, DNAJA3, SACM1L, HSPD1, UQCRC2, ATAD3B, CCT5, DSTN, DDX5, ABCF2, RAB2A, RPS20, CNOT1, DNAJC7, ALDH4A1, ATP2A2, HACL2, SLC16A1, PCCA, SPTBN1, PTPN2, CCT3, SLC25A13, MSH2, RIOK3, RPL23, RPL9, SLC25A1, NSF, PRDX1, DAP3, LRPPRC, SEC61A1, TUFM, SOAT1
Column: Supplementary_file_2.docx-0-Gene_name

Genes (130): MTHFD1L, GCAT, MGST1, ASNS, FMO3, TFRC, EIF4A2, SEC63, RPL23, ACACA, HSP90AB1, HSPA9, SLC25A13, PCNA, RAB21, DNAJA3, FAF2, NPEPPS, TCP1, EPRS1, ENTPD5, DDX39B, SEC31A, SACM1L, PRDX1, CCT5, RPS14, FAR1, FARSA, GNAI2, CCT3, SOAT1, MSH2, HNRNPH2, UQCRC2, CAND1, MAT2A, ATP2A2, DAD1, HSD17B4, SLC25A11, RIOK3, RPL38, CCT8, HSPD1, RPL9, EIF3F, KRT18, RPL11, PCCA, ATAD3B, CDK1, SLC25A6, EPB41, RPS3, STOM, RPS27, HSPA1A, YWHAQ, SEC61A1, CSE1L, MPC2, SLC25A1, PCCB, PCK2, DAP3, NSF, SLC16A1, PRPF6, ABCD3, DSTN, UNC45A, LLGL2, RAB5C, RAB2A, SPTBN1, NDUFS7, RAB11B, DHRS3, RAN, HSPA8, EEF2, NUP93, VIM, UBA52, TUBB4B, COQ8A, LRPPRC, UBB, RACK1, CCT6A, ATP5F1B, HSPA5, PTPN2, ALDH18A1, HSD17B7, DARS1, PHB2, DDX3X, AFDN, ALDH1A1, NOB1, COPB1, SMC1A, CCT7, CNOT1, ABCB1, GCN1, ABCF2, TUBA3E, RPN1, ALDH4A1, ATP1A1, MCM3, MCM6, CYP20A1, HSPB1, TUBB2A, DDX5, CCT2, DNAJC7, ACAT1, SLC2A1, TUFM, HSP90AA1, SDHA, AFG3L2, RPS20, RPS16, HACL2
Column: Supplementary_file_3.xlsx-Gene_Ontology_GO-Unnamed_1

Genes (151): HNRNPH1, ATP2A2, HSD17B4, EIF3F, UNC45A, ALDH18A1, HSD17B7, RIOK3, ACAT1, SDHA, DDX3X, HSPA5, PFKL, PRPF6, RPS6, EEF1A2, ETFA, RPL38, ALDH4A1, MCM6, ACACA, RAB27A, RAN, RPS16, SEC61A1, PHB2, NDUFA10, RPL9, SEC31A, SLC25A13, DDX19B, FAF2, SLC25A5, TDRD6, SEC63, PTPN2, TUBB2A, UCP3, TUBA1C, PCK1, TOMM22, PSMC6, ABCF2, CCT6A, PCCA, TUBB6, CDK1, SLC2A1, TUBA3E, IDH2, ATP1A1, RPS3, YWHAQ, TUBB2B, DARS1, CCT5, MSH2, AFDN, COPB1, NPEPPS, RPS14, ATP5F1A, TCP1, VIM, SLC25A1, SLC25A3, MCM3, UQCRC2, HSPA2, HSPA8, HSP90AB1, FAR1, NSF, NDUFS7, ACAD8, DDX5, NOB1, DAD1, RPN1, LLGL2, SLC16A1, UBB, RPL11, COPA, SMC1B, PDHX, GCN1, CCT7, GCAT, KRT14, ALDH1A1, ARF1, RAB21, DNAJA3, BTN1A1, FARSA, CSE1L, PCNA, RUVBL1, PRDX1, ENTPD5, ATAD3A, RAB11B, EPRS1, CAND1, HACL2, RCN1, CRMP1, TUBB3, NFS1, NUP93, CCT4, HSPD1, COQ8A, EEF1A1, ABCD3, SOAT1, GNAI2, CLPX, EEF2, POLR2B, MGST1, MLF2, PSMD2, STOM, CCT8, RAB5C, ATP5F1B, CNOT1, ASNS, MTHFD1L, PCCB, RPL23, MAT1A, MTHFD1, TFRC, LRPPRC, DNAJC7, DHRS3, EIF4A2, DAP3, EPB41, RAB2A, CYP20A1, RACK1, MPC2, CCT2, SACM1L, HSPA9, DSTN, RPS20
Column: Supplementary_file_4.xlsx-map_protein_information-Unnamed_1; Supplementary_file_5.xlsx-map_protein_information-Unnamed_1

Genes (117): SEC61A1, PHB2, CCT5, DARS1, ABCF2, MPC2, CCT7, PCCB, ALDH4A1, EEF1A2, SACM1L, DDX5, PDHX, ATP1A1, MTHFD1, RUVBL1, ATP5F1B, RPS6, CSE1L, CCT4, SLC16A1, NSF, PRPF6, DAD1, RAB11B, LLGL2, RPL9, ACAD8, COQ8A, NDUFS7, EIF3F, DNAJC7, MCM3, HSPA2, ARF1, PFKL, RPS14, HSPA9, ASNS, PSMC6, RPN1, UCP3, SLC25A13, ACAT1, RPL38, TOMM22, CNOT1, HSP90AB1, NUP93, ACACA, CLPX, GNAI2, ALDH1A1, EPB41, LRPPRC, SLC25A5, SDHA, EPRS1, PSMD2, RAB2A, MSH2, PTPN2, COPB1, PCCA, HSPA8, TFRC, SLC2A1, PRDX1, RPL11, TUBA3E, RAN, RACK1, ATP5F1A, HSPA5, CCT8, RAB5C, CDK1, ALDH18A1, CCT2, EIF4A2, GCN1, RPS3, SLC25A1, AFDN, FAF2, TCP1, MCM6, RPS20, EEF1A1, DAP3, RPS16, IDH2, ATP2A2, CCT6A, CYP20A1, ABCD3, ATAD3A, HSD17B4, RPL23, EEF2, NDUFA10, TUBA1C, HSPD1, MGST1, COPA, FAR1, NOB1, PCNA, DDX3X, MAT1A, NPEPPS, SLC25A3, ETFA, POLR2B, DSTN, DNAJA3, SEC31A
Column: Supplementary_file_4.xlsx-Protein_interaction_information-node1; Supplementary_file_5.xlsx-Protein_interaction_information-node1

Genes (121): DHRS3, EEF2, PFKL, EEF1A1, HSPA5, TDRD6, RPL23, RAB11B, CCT7, HSPD1, MCM3, RPS20, MTHFD1L, TFRC, HSD17B4, NFS1, MSH2, DDX3X, HSD17B7, EPB41, TUBB3, TUBB2A, MAT1A, RPS6, PSMD2, HSPA9, DNAJA3, NSF, SOAT1, MLF2, RPS14, ATP5F1A, EEF1A2, RAB5C, ALDH1A1, PRPF6, SLC25A5, SEC63, RPN1, NPEPPS, COPB1, GCAT, POLR2B, NOB1, CCT8, ATP5F1B, NUP93, DAP3, UBB, GCN1, LRPPRC, RPS16, UCP3, FAR1, UQCRC2, NDUFS7, SLC25A3, NDUFA10, ETFA, FARSA, MCM6, HSP90AB1, SACM1L, RACK1, SDHA, MGST1, ASNS, SLC25A1, CCT6A, CCT5, PCCB, PCCA, HSPA2, SLC2A1, DDX5, ACAT1, ALDH4A1, HSPA8, RPL38, HACL2, EIF3F, PDHX, COPA, RPS3, SEC31A, COQ8A, EPRS1, PHB2, ATP2A2, MTHFD1, TUBA1C, HNRNPH1, PCNA, RPL11, ENTPD5, SLC25A13, PRDX1, IDH2, TCP1, TUBA3E, SMC1B, TUBB2B, EIF4A2, TUBB6, DARS1, SEC61A1, YWHAQ, RIOK3, CCT4, RAN, STOM, PCK1, TOMM22, RUVBL1, CLPX, PSMC6, CSE1L, RAB2A, RPL9, RAB21, UNC45A
Column: Supplementary_file_4.xlsx-Protein_interaction_information-node2; Supplementary_file_5.xlsx-Protein_interaction_information-node2

Paper: PMC12170584
